Paper: PMC11808503 (part 3 of 3)
Gene lists read by software from the paper's tables and supplementary files (Rummagene). Names were converted to human gene symbols, whatever the organism studied; row order is not kept.

Column: mmc1.xlsx-Annotation_19-Gene_Symbol
Genes (785): A1CF ABCA2 ABCC3 ABCC5 ABHD14B ABRAXAS1 ACAD10 ACBD4 ACOXL ACTN2 ACVR2B ADAM11 ADAM19 ADAM22 ADAMTS1 ADAMTS13 ADAMTSL1 ADARB1 ADCY2 ADCY7 ADGRB1 ADH1B ADSS1 AGA AGBL1 AGO4 AHDC1 AHNAK2 AIDA AKAP6 ALCAM ALDH5A1 ALPL ALX4 AMER3 ANGPTL2 ANKDD1A ANKRD13B ANKRD50 ANO7 ANTXR1 ANTXR2 ANXA3 AOC1 AOX1 AP3B2 APBB1 APELA APOL4 AR ARG2 ARHGAP20 ARHGAP6 ARHGEF17 ARHGEF25 ARHGEF4 ARHGEF40 ASIC1 ASPH ASPHD1 ASPNAT ASZ1 ATCAY ATF2 ATG16L2 ATOH8 ATP1A3 ATP2B2 ATP8A1 ATP9A ATXN7L1 B3GALNT2 B3GALT2 B3GALT5 BAMBI BBS1 BCKDHB BCL11A BEND5 BEX1 BGN BHLHE41 BID BLNK BMERB1 BMF BROX BTG2 BTN3A1 BTN3A2 C12orf76 C14orf132 C14orf93 C16orf89 C1QTNF1 C1R C1RL C2CD4C C8orf34 CA11 CABLES1 CACNA1B CACNA1C CACNA1G CACNA1H CALCOCO1 CALHM2 CAMK2B CAMK2G CAMK2N1 CAMKV CAPN5 CAPRIN2 CARMIL3 CBR4 CC2D2A CCDC183 CCN3 CCNG2 CCNO CCT6B CD101 CD4 CD44 CD8B CDC42EP5 CDH2 CDH26 CDH3 CDH4 CDK18 CDKN2A CEMIP CEND1 CEP126 CEP68 CERK CERS1 CFD CGREF1 CHGB CHL1 CHST9 CIRBP CLEC3A CLIP3 CLIP4 CLMN CLSTN3 CMBL CMIP CNRIP1 CNTFR CNTN4 COL11A2 COL18A1 COL5A2 COL6A1 COL6A2 COL9A1 COLEC12 COTL1 COXFA4L3 CPAMD8 CPEB1 CPLANE1 CPLX2 CRABP1 CRACD CRIP2 CRISPLD1 CRTC1 CSRNP3 CTNND2 CTSF CTTNBP2NL CXXC4 CYBRD1 CYP2W1 CYP4X1 CYTH3 DACH1 DAPK1 DBT DDC DDHD2 DDN DGAT2 DHFR2 DISP3 DLX3 DMKN DNAH1 DNAH11 DNAH5 DNAJC18 DNPH1 DOCK10 DOCK2 DPP7 DPY19L2 DPYD DPYSL3 DPYSL4 DPYSL5 DSCAM DSEL DTX3 DYNC2H1 DYRK1B EBF4 EDA EEF1A2 EEF1AKMT3 EEF2 EEIG2 EFNB2 EFNB3 EIF3L EIF4A2 ELAVL4 ELFN1 ELFN2 EMID1 ENDOV ENO2 ENPP5 EPB41L4A EPHA10 EPHA8 EPHB6 EPHX2 ERBB2 ERBB3 ERP27 EVC EVL EVX1 F2R FABP5 FAM110B FAM117B FAM135A FAM135B FAM163B FAM171A1 FAM219B FAM234B FAM43B FAXDC2 FBLN2 FBXL2 FBXO2 FBXO46 FCGRT FERMT1 FEV FGGY FHDC1 FHL1 FHOD3 FLRT1 FMNL1 FOLH1 FOXN3 FRAS1 FREM1 FRMD5 FRMPD2 FSD1 FXYD6 FZD3 FZD7 GABRA5 GARNL3 GBGT1 GCLC GDAP1 GDAP1L1 GFI1 GGT7 GIGYF1 GIMAP2 GLIPR1 GLMN GLRA3 GLYATL1 GNG2 GNG4 GOLGA8A GOLGA8B GPC6 GPER1 GPR149 GPR173 GPR85 GRAMD1C GRB10 GRIA2 GRM4 GRM8 GSN GSTA4 GTF2IRD2 HBQ1 HEBP1 HEG1 HERC1 HEXD HGF HNF4G HOPX HOXA13 HOXC9 HPN HS3ST3B1 ID1 ID4 IFI27L2 IGBP1 IGFBP3 IGFBP5 IGSF9 IGSF9B IL6ST IMMP2L ING4 INHBB INSM2 IRF8 IRS2 ISLR2 ITGB4 ITM2A JAKMIP1 JUN KALRN KCNAB2 KCNH1 KCNJ12 KCNJ3 KCNK13 KCNK15 KCNMB2 KCNT1 KCTD15 KCTD16 KIAA0319 KIF5A KIFC2 KIRREL1 KLF7 KLF9 KLHDC8A LASP1 LDHD LDLRAD4 LGI2 LHX6 LMO4 LMTK1 LPCAT4 LRATD1 LRFN1 LRFN4 LRRC4 LRRC61 LRRN1 LRRN3 LRRTM4 LRTM2 LSAMP LTA4H LTBP1 LTBP3 LTBP4 LUM LYPD6B LYRM9 MAB21L4 MACIR MAFB MAN1A1 MAP7D2 MAPT MATK MATN2 MBLAC2 MBNL2 MBOAT1 MCAM MEGF6 MEP1A MEST MET MEX3A MEX3B MGAT3 MID1 MIOS MMP24 MPP1 MSRB3 MTURN MXD4 MXI1 MYC MYH10 MYL5 MYLK MYO15B MYT1 MYZAP N4BP2L1 N4BP3 NAALAD2 NAALADL2 NAP1L2 NAP1L3 NAPEPLD NAT14 NAV1 NCALD NCAM1 NCAM2 NCKAP5L NCOA2 NEB NECTIN4 NEFL NEFM NEIL1 NEK1 NETO1 NEURL1 NFASC NFIL3 NINL NIPAL3 NIPSNAP3B NKPD1 NKX2-1 NKX6-1 NLGN1 NLN NMT2 NOP53 NPNT NPW NPY2R NRXN1 NRXN2 NSG1 NT5C NTM NTN4 NTS OBSCN ODAM OGDHL OGT OLFM2 OPRK1 OSBP2 OTOGL OTOP3 OXTR PALD1 PALM2AKAP2 PAM PARP8 PAX1 PCDH19 PCDHB10 PCDHB11 PCDHB12 PCDHB14 PCDHB15 PCDHB4 PCED1A PCGF5 PCMTD2 PCNX4 PCOLCE2 PCSK6 PDE1B PDIA2 PEAK1 PEG10 PELI2 PGM2L1 PGM5 PHC1 PHLDB1 PI15 PIK3C2B PIK3IP1 PIK3R2 PLA2G2A PLD1 PLEKHF1 PLEKHH1 PLEKHN1 PLIN4 PLK2 PLPPR4 PLTP PNCK PNMA3 PNMA8A POLR2J3 POLR2M POU6F1 PPARG PPFIA2 PPP1R12B PPP1R3C PPP1R9A PPP2R2B PRAC1 PRKAR1B PRKD1 PRKG2 PROS1 PRR16 PRR7 PSD PSD4 PTCH1 PTGER2 PTGFR PTP4A3 PTPN21 PTPRB PTPRS PTPRU PYGO1 QTRT1 RAB25 RAB40B RAB6B RAC2 RAI2 RALGDS RAMP2 RAPGEFL1 RARG RASAL2 RASGRF1 RASL10B RASSF10 RAVER2 RBP1 RCAN2 RCAN3 RCBTB2 RCCD1 RCOR3 RDH16 REEP2 REEP6 REG4 RFX3 RGL3 RGS11 RHBDL3 RIMBP2 RIMS4 ROR2 RORB ROS1 RPL10A RPL12 RPL3 RPL37 RPS6KA6 RTL5 RTN1 RTN4RL1 RWDD2A SALL2 SAMD11 SAMD4A SATB1 SCAI SCGB1D2 SCGN SCIN SDC2 SDCCAG8 SELENBP1 SEMA3E SEMA3F SEMA6A SEMA6B SERPINI1 SESN1 SESN3 SEZ6 SGCB SGK2 SGSM1 SHC2 SHFL SHH SHISA2 SI SLC10A5 SLC12A6 SLC17A4 SLC18B1 SLC1A2 SLC25A27 SLC30A10 SLC30A4 SLC4A10 SLC4A4 SLC60A1 SLC68A1 SLC6A17 SLC6A19 SLC6A4 SLC7A14 SLC8A2 SLC9A3 SLC9B2 SLCO5A1 SLIT1 SLITRK6 SMAD1 SMAD3 SMAD7 SMARCD3 SMIM10L2A SMKR1 SMTNL2 SNCA SNED1 SNRK SNX10 SNX22 SNX32 SNX33 SOBP SORL1 SOX13 SOX6 SPAG16 SPAG6 SPEG SPIN3 SPTBN4 SPTLC3 SRCIN1 ST6GAL2 ST6GALNAC5 ST7 STAT6 STBD1 STK32A STON2 STUM STX1A STXBP5L STXBP6 SULF2 SULT4A1 SUSD4 SV2B SVOP SYNGAP1 SYNGR1 SYT12 SYT17 SYT4 SYT5 SYTL1 SYTL2 SYTL5 TBX3 TCEA2 TGFA TGM4 THBS3 THG1L THNSL1 TINCR TLCD5 TLE2 TLL2 TMC4 TMCO6 TMEM121 TMEM131L TMEM132A TMEM18 TMEM200A TMEM229B TMEM238L TMEM240 TMEM59L TMEM80 TMOD2 TNNT1 TNRC6C TOP1MT TOX TP53INP1 TPM2 TRERF1 TRIB1 TRIM49 TRIM49C TRPA1 TRPC1 TRPM3 TRPM5 TSNARE1 TSPAN12 TSPAN2 TSPAN5 TSPAN7 TSPOAP1 TSPYL4 TTPAL TTYH2 TUBA1A TUBB4A TUT4 TXNRD3 UBE2QL1 UBTFL1 USP11 UST VAMP2 VAV3 VPS37D VSTM2L VTN WDR19 WNK4 WNT10B WNT11 WNT2 WNT4 WNT5A WNT8B YPEL1 YPEL3 ZBTB47 ZDHHC14 ZDHHC22 ZFHX4 ZFP90 ZFTA ZFTRAF1 ZKSCAN2 ZKSCAN7 ZKSCAN8 ZMIZ1 ZNF10 ZNF133 ZNF234 ZNF239 ZNF251 ZNF302 ZNF345 ZNF385B ZNF395 ZNF445 ZNF503 ZNF512 ZNF529 ZNF536 ZNF581 ZNF605 ZNF629 ZNF667 ZNF671 ZNF780B ZNF84 ZNF853 ZSCAN18 ZSCAN2 ZYG11A

Column: mmc1.xlsx-Annotation_20-MyList
Genes (825): ABCC4 ABCG2 ABHD3 ACADL ACOT1 ACOT7 ACSL1 ACSL3 ACSM3 ADAM2 ADAM9 ADAMTS8 ADARB2 AEN AFF3 AGO2 AGR2 AGR3 AGTR1 AHCYL2 AKT1S1 ALDH1A1 ALDH1A3 ALDOA ALG5 ALG8 ALPK2 ALPK3 ALYREF AMACR AMPD3 ANGPT2 ANKRD37 ANLN ANXA13 ANXA2 ANXA5 AP4E1 APLN APOD APOF APOL3 APOLD1 ARHGAP11A ARHGAP18 ARHGAP26 ARHGDIB ARHGEF39 ARPC1B ARPC5L ARSI ASAH1 ASAH2 ASF1B ASPHD2 ASRGL1 ATAD2 ATAD3B ATF3 ATF5 ATOSB ATP10A ATP1A1 ATP1B3 ATP2A3 ATP2B4 ATP6V0B AURKA AURKB B3GALT4 B3GNT2 B4GALT1 BAK1 BCL2L12 BICDL1 BIRC5 BLM BMPR1B BRCA1 BTBD3 BTG3 BUB1 BUB1B C1orf87 C2 C20orf96 C22orf42 C2CD2L CA4 CACNG4 CALU CARMIL1 CBFB CBR1 CBR3 CCDC141 CCDC85A CCNA2 CCNB1 CCNB2 CCND1 CCND3 CCNF CD63 CDC20 CDC25A CDC25B CDC42EP1 CDC42EP2 CDC45 CDC6 CDCA2 CDCA3 CDCA5 CDCA8 CDH23 CDK1 CDK2 CDK6 CDKN2D CDKN3 CDO1 CDR2 CEACAM1 CENPA CENPF CENPK CENPM CENPN CENPO CENPU CENPW CEP15 CEP55 CGA CHEK1 CHRNA5 CHST2 CHSY1 CIB1 CIT CKAP2 CKLF CKS1B CKS2 CLCN1 CLDN1 CLDN12 CLDN8 CLGN CLSPN CMC2 CMTM3 CNIH4 CNN3 COL6A3 COQ10B CORO1B CORO2A COX17 CPE CPNE8 CPT1A CREB3 CREM CROT CRYL1 CRYZ CSGALNACT1 CST1 CST2 CST3 CST4 CSTA CXADR CXCL6 CXCL8 CYCS CYP1B1 CYP2C8 CYP4B1 CYP4F11 CYP4F12 CYP4F8 CYTH1 CYTH4 DBI DCAF6 DCDC2 DCTPP1 DDIAS DDR2 DDX39A DEFB132 DEPDC1 DEPDC1B DEPDC7 DGKE DHCR24 DHRS7B DIAPH3 DIRAS2 DLGAP5 DNAH8 DNAJB11 DNASE2B DNM3 DONSON DPEP2 DPP4 DTYMK DUSP5 DUSP6 DYNC1I1 E2F1 E2F2 E2F8 EAF2 EBP ECT2 EDEM1 EFCAB12 EFR3A EGF EHD4 EIF4EBP1 ELL2 ELMO1 ELOVL5 ELOVL6 ELOVL7 EMC3 EMC9 EML1 EMP1 ENG ENO1 ENPP3 ENTPD5 ENTPD7 ENTREP1 ERCC6L ERG ERN1 ERRFI1 ERVH48-1 ESRRG ETV4 ETV6 EVA1C F3 FA2H FADS1 FADS2 FAM111B FAM114A1 FAM13C FAM174C FAM177A1 FAM3D FAM81A FANCD2 FANCI FAS FASN FBXW10 FCGBP FCGR2A FCGR2C FDPS FEN1 FEZF2 FGFR1 FGL1 FIRRM FKBP5 FMN1 FNIP2 FOXM1 FRK FRY FUT4 FZD1 FZD5 FZD8 GALNT18 GAS2L1 GBP1 GCH1 GCNT3 GDA GDF11 GDF15 GDPD5 GGT1 GINS1 GINS3 GINS4 GIPC1 GJB1 GJB2 GLB1L3 GLRX GLYATL2 GMPPA GMPPB GMPS GNB4 GNMT GOLT1B GOT1 GP2 GPCPD1 GPRC5D GPSM2 GPT2 GSKIP GSR GTPBP2 GTSE1 GUCA2A GUCY1B1 H1-2 H1-3 H2AC17 H2AC20 H2AC8 H2AX H2AZ1 H2BC11 H2BC12 H3C10 H4C3 H4C8 HACD2 HAT1 HAX1 HERC3 HES1 HES4 HIP1 HJURP HLA-C HLA-DMB HLA-DPA1 HLA-DPB1 HMGB2 HMGXB3 HNF1B HOMER2 HS3ST4 HSD17B11 HSD3B1 HTATIP2 ICAM3 IDH1 IDH2 IDI1 IFI27L1 IGF1R IGSF23 IKZF1 IL20RA IL22RA2 IL2RG IMPA2 IMPDH1 INCENP INPP1 INSIG1 INTS6 IQGAP2 IRAK3 IRX4 ISOC2 ITPR3 JADE1 JMJD6 KAT2B KCNC4 KCNG3 KCNJ11 KCNMA1 KCNN3 KCTD9 KDELR3 KIAA1549 KIF14 KIF18A KIF18B KIF20A KIF21B KIF22 KIF23 KIF2C KIF4A KIFC1 KLK15 KLK3 KNSTRN KPNA2 KRT14 KRT15 LAMA4 LAMC1 LAMC2 LAT2 LDHA LDLR LDLRAD3 LDLRAP1 LGALS3 LGMN LGR5 LIFR LIPG LMCD1 LMNB1 LOX LPAR3 LRIG1 LRR1 LRRC59 LSR LTF LUZP1 LY96 LYN LYZ MACROH2A1 MAD2L1 MAF MAGEH1 MAGOHB MALT1 MANSC1 MAP1B MAP2K6 MAPK6 MARVELD3 MASTL MBOAT2 MCCC2 MCM10 MCM4 MCM5 MCOLN2 MDC1 MED30 MELK MERTK MFSD2A MGP MGST2 MICA MICAL2 MKI67 MLX MMD MMP10 MOB4 MPC2 MPV17L2 MPZL2 MRPL41 MRPS15 MSMB MTFP1 MTUS1 MYBL2 MYBPC1 MYH13 MYL12A MYO1E NANS NAV2 NCAPD2 NCAPD3 NCAPG NCAPG2 NCAPH NCEH1 NDC80 NDEL1 NDFIP2 NDRG1 NDUFA6 NEBL NECTIN2 NEK2 NEK3 NFKB2 NFKBIB NOSTRIN NPC1 NPR1 NPY NT5E NUDT8 NUF2 NUSAP1 OAZ3 OCLN ODC1 ODF2 OIP5 OLAH OLFM1 ORC1 ORC6 ORM2 ORMDL2 OSMR OSTM1 P4HA1 P4HA2 P4HB PAG1 PAPSS2 PAQR4 PARPBP PBK PCDH1 PCLAF PCNA PCTP PDE6A PDK3 PER1 PEX10 PF4 PF4V1 PFKFB2 PGAP6 PGC PGCKA1 PGP PHF19 PHLDA2 PHTF2 PIF1 PIGO PIGR PIK3AP1 PIMREG PIR PKMYT1 PLA1A PLA2G4E PLAAT3 PLAT PLCB1 PLEKHB2 PLEKHO2 PLIN2 PLK1 PLK4 PLP1 PMEPA1 PMM2 POC1A POLB POPDC1 POPDC3 PPM1B PPM1H PPP1CB PPP2R3C PRADC1 PRAME PRC1 PRKAB1 PRKACB PRKAR2A PRKCH PRLR PRR11 PRR4 PSCA PSMA7 PSMC4 PSMD14 PSME4 PSRC1 PTGS1 PTH2R PTPRM PTS PTTG1 PWWP3B PYGB RAB27A RAB5IF RACGAP1 RAD18 RAD51 RAD51C RAPGEF3 RAPGEF5 RBMXL2 RBX1 RCAN1 RECQL4 REEP3 REEP4 RFPL2 RFWD3 RGS5 RHOJ RHPN2 RNASEH2A RNF112 RPN1 RRAS RRBP1 RRM1 RRM2 RRP36 RUMY2 S100A9 S100P SAA2 SACK1D SAP30 SAPCD2 SAR1B SAT1 SBSPON SCAMP3 SCARA5 SCD SDF2L1 SDK1 SEC11C SEC13 SEC14L2 SEC24A SEC24D SELENOS SEMA3G SERINC2 SERPINA1 SERPINA3 SGO1 SGO2 SGPP1 SH3BGRL3 SH3TC2 SHCBP1 SHROOM3 SKA1 SLC15A2 SLC16A6 SLC17A5 SLC1A4 SLC22A5 SLC25A33 SLC25A45 SLC25A5 SLC26A2 SLC26A3 SLC27A3 SLC27A6 SLC2A3 SLC30A2 SLC35B2 SLC35C1 SLC35F2 SLC35F6 SLC37A2 SLC39A10 SLC39A7 SLC41A2 SLC45A2 SLC50A1 SLC52A2 SLC5A1 SLC7A11 SLCO2A1 SLFN13 SMC2 SMC4 SMIM3 SMIM31 SMOC1 SMOC2 SMTN SNAI2 SNCG SNRPA1 SNRPB SOD3 SORBS1 SOX9 SPAG5 SPARC SPC25 SPDEF SPOCK1 SPOCK2 SPPL2A SRA1 SREBF1 SRGN SRPRB ST3GAL1 ST6GALNAC1 STARD13 STARD4 STEAP4 STIL STIM1 STK17A STK17B STK39 STOM STOML1 STRN STXBP1 STYK1 SUCO SULT1C2 SURF4 SV2C TACC1 TACC3 TAF13 TBXAS1 TCF19 TCF7L2 TCIM TCN1 TCP11L1 TENT5C TESC TG THYN1 TIAM1 TIMELESS TIPE1 TJP2 TK1 TK2 TLNRD1 TLR4 TM2D2 TM4SF1 TM4SF18 TMEM121B TMEM214 TMEM62 TMEM63A TMEM87B TMPO TMPRSS11E TMPRSS2 TMSB4X TNFAIP3 TNFRSF11A TNFSF10 TOMM40 TOR3A TOX3 TPM3 TPST2 TPX2 TRAM2 TRIB2 TRIB3 TRIM2 TRIM63 TRIM68 TRIP13 TROAP TRPM8 TSPAN13 TSPAN14 TUBA1B TUBA1C TUBA3D TUBA3E TUBB4B TUBG1 TVP23B TYMS UAP1 UBALD2 UBE2C UBE2S UBE2T UFD1 UGT1A3 UGT1A5 UGT2B10 UGT2B11 UGT2B28 UGT2B4 UGT2B7 ULBP2 UQCRQ VANGL1 VEGFA VMP1 VPS26B VRK1 VSIG10L VWF WBP1L WDFY2 WDR76 WIPI1 WRAP53 WWC2 WWTR1 XRCC3 YBX3 YIPF1 YRDC ZBTB16 ZDHHC12 ZDHHC16 ZNF367 ZNF761 ZWILCH ZWINT

Column: mmc1.xlsx-Annotation_20-Gene_Symbol
Genes (827): ABCC4 ABCG2 ABHD3 ACADL ACOT1 ACOT7 ACSL1 ACSL3 ACSM3 ADAM2 ADAM9 ADAMTS8 ADARB2 AEN AFF3 AGO2 AGR2 AGR3 AGTR1 AHCYL2 AKT1S1 ALDH1A1 ALDH1A3 ALDOA ALG5 ALG8 ALPK2 ALPK3 ALYREF AMACR AMPD3 ANGPT2 ANKRD37 ANLN ANXA13 ANXA2 ANXA5 AP4E1 APLN APOD APOF APOL3 APOLD1 ARHGAP11A ARHGAP18 ARHGAP26 ARHGDIB ARHGEF39 ARPC1B ARPC5L ARSI ASAH1 ASAH2 ASF1B ASPHD2 ASRGL1 ATAD2 ATAD3B ATF3 ATF5 ATOSB ATP10A ATP1A1 ATP1B3 ATP2A3 ATP2B4 ATP6V0B AURKA AURKB B3GALT4 B3GNT2 B4GALT1 BAK1 BCL2L12 BICDL1 BIRC5 BLM BMPR1B BRCA1 BTBD3 BTG3 BUB1 BUB1B C1orf87 C2 C20orf96 C22orf42 C2CD2L CA4 CACNG4 CALU CARMIL1 CBFB CBR1 CBR3 CCDC141 CCDC85A CCNA2 CCNB1 CCNB2 CCND1 CCND3 CCNF CD63 CDC20 CDC25A CDC25B CDC42EP1 CDC42EP2 CDC45 CDC6 CDCA2 CDCA3 CDCA5 CDCA8 CDH23 CDK1 CDK2 CDK6 CDKN2D CDKN3 CDO1 CDR2 CEACAM1 CENPA CENPF CENPK CENPM CENPN CENPO CENPU CENPW CEP15 CEP55 CGA CHEK1 CHRNA5 CHST2 CHSY1 CIB1 CIT CKAP2 CKLF CKS1B CKS2 CLCN1 CLDN1 CLDN12 CLDN8 CLGN CLSPN CMC2 CMTM3 CNIH4 CNN3 COL6A3 COQ10B CORO1B CORO2A COX17 CPE CPNE8 CPT1A CREB3 CREM CROT CRYL1 CRYZ CSGALNACT1 CST1 CST2 CST3 CST4 CSTA CXADR CXCL6 CXCL8 CYCS CYP1B1 CYP2C8 CYP4B1 CYP4F11 CYP4F12 CYP4F8 CYTH1 CYTH4 DBI DCAF6 DCDC2 DCTPP1 DDIAS DDR2 DDX39A DEFB132 DEPDC1 DEPDC1B DEPDC7 DGKE DHCR24 DHRS7B DIAPH3 DIRAS2 DLGAP5 DNAH8 DNAJB11 DNASE2B DNM3 DONSON DPEP2 DPP4 DTYMK DUSP5 DUSP6 DYNC1I1 E2F1 E2F2 E2F8 EAF2 EBP ECT2 EDEM1 EFCAB12 EFR3A EGF EHD4 EIF4EBP1 ELL2 ELMO1 ELOVL5 ELOVL6 ELOVL7 EMC3 EMC9 EML1 EMP1 ENG ENO1 ENPP3 ENTPD5 ENTPD7 ENTREP1 ERCC6L ERG ERN1 ERRFI1 ERVH48-1 ESRRG ETV4 ETV6 EVA1C F3 FA2H FADS1 FADS2 FAM111B FAM114A1 FAM13C FAM174C FAM177A1 FAM3D FAM81A FANCD2 FANCI FAS FASN FBXW10 FCGBP FCGR2A FCGR2C FDPS FEN1 FEZF2 FGFR1 FGL1 FIRRM FKBP5 FMN1 FNIP2 FOXM1 FRK FRY FUT4 FZD1 FZD5 FZD8 GALNT18 GAS2L1 GBP1 GCH1 GCNT3 GDA GDF11 GDF15 GDPD5 GGT1 GINS1 GINS3 GINS4 GIPC1 GJB1 GJB2 GLB1L3 GLRX GLYATL2 GMPPA GMPPB GMPS GNB4 GNMT GOLT1B GOT1 GP2 GPCPD1 GPRC5D GPSM2 GPT2 GSKIP GSR GTPBP2 GTSE1 GUCA2A GUCY1B1 H1-2 H1-3 H2AC17 H2AC20 H2AC8 H2AX H2AZ1 H2BC11 H2BC12 H2BC5 H3C10 H4C3 H4C8 HACD2 HAT1 HAX1 HERC3 HES1 HES4 HIP1 HJURP HLA-C HLA-DMB HLA-DPA1 HLA-DPB1 HMGB2 HMGXB3 HNF1B HOMER2 HS3ST4 HSD17B11 HSD3B1 HTATIP2 ICAM3 IDH1 IDH2 IDI1 IFI27L1 IGF1R IGSF23 IKZF1 IL20RA IL22RA2 IL2RG IMPA2 IMPDH1 INCENP INPP1 INSIG1 INTS6 IQGAP2 IRAK3 IRX4 ISOC2 ITPR3 JADE1 JMJD6 KAT2B KCNC4 KCNG3 KCNJ11 KCNMA1 KCNN3 KCTD9 KDELR3 KIAA1549 KIF14 KIF18A KIF18B KIF20A KIF21B KIF22 KIF23 KIF2C KIF4A KIFC1 KLK15 KLK3 KNSTRN KPNA2 KRT14 KRT15 LAMA4 LAMC1 LAMC2 LAT2 LDHA LDLR LDLRAD3 LDLRAP1 LGALS3 LGMN LGR5 LIFR LIPG LMCD1 LMNB1 LOX LPAR3 LRIG1 LRR1 LRRC59 LSR LTF LUZP1 LY96 LYN LYZ MACROH2A1 MAD2L1 MAF MAGEH1 MAGOHB MALT1 MANSC1 MAP1B MAP2K6 MAPK6 MARVELD3 MASTL MBOAT2 MCCC2 MCM10 MCM4 MCM5 MCOLN2 MDC1 MED30 MELK MERTK MFSD2A MGP MGST2 MICA MICAL2 MKI67 MLX MMD MMP10 MOB4 MPC2 MPV17L2 MPZL2 MRPL41 MRPS15 MSMB MTFP1 MTUS1 MYBL2 MYBPC1 MYH13 MYL12A MYO1E NANS NAV2 NCAPD2 NCAPD3 NCAPG NCAPG2 NCAPH NCEH1 NDC80 NDEL1 NDFIP2 NDRG1 NDUFA6 NEBL NECTIN2 NEK2 NEK3 NFKB2 NFKBIB NOSTRIN NPC1 NPR1 NPY NT5E NUDT8 NUF2 NUSAP1 OAZ3 OCLN ODC1 ODF2 OIP5 OLAH OLFM1 ORC1 ORC6 ORM2 ORMDL2 OSMR OSTM1 P4HA1 P4HA2 P4HB PAG1 PAPSS2 PAQR4 PARPBP PBK PCDH1 PCLAF PCNA PCTP PDE6A PDK3 PER1 PEX10 PF4 PF4V1 PFKFB2 PGAP6 PGC PGCKA1 PGP PHF19 PHLDA2 PHTF2 PIF1 PIGO PIGR PIK3AP1 PIMREG PIR PKMYT1 PLA1A PLA2G4E PLAAT3 PLAT PLCB1 PLEKHB2 PLEKHO2 PLIN2 PLK1 PLK4 PLP1 PMEPA1 PMM2 POC1A POLB POPDC1 POPDC3 PPM1B PPM1H PPP1CB PPP2R3C PRADC1 PRAME PRC1 PRKAB1 PRKACB PRKAR2A PRKCH PRLR PRR11 PRR4 PSCA PSMA7 PSMC4 PSMD14 PSME4 PSRC1 PTGS1 PTH2R PTPRM PTS PTTG1 PWWP3B PYGB RAB27A RAB5IF RACGAP1 RAD18 RAD51 RAD51C RAPGEF3 RAPGEF5 RBMXL2 RBX1 RCAN1 RECQL4 REEP3 REEP4 REXO5 RFPL2 RFWD3 RGS5 RHOJ RHPN2 RNASEH2A RNF112 RPN1 RRAS RRBP1 RRM1 RRM2 RRP36 RUMY2 S100A9 S100P SAA2 SACK1D SAP30 SAPCD2 SAR1B SAT1 SBSPON SCAMP3 SCARA5 SCD SDF2L1 SDK1 SEC11C SEC13 SEC14L2 SEC24A SEC24D SELENOS SEMA3G SERINC2 SERPINA1 SERPINA3 SGO1 SGO2 SGPP1 SH3BGRL3 SH3TC2 SHCBP1 SHROOM3 SKA1 SLC15A2 SLC16A6 SLC17A5 SLC1A4 SLC22A5 SLC25A33 SLC25A45 SLC25A5 SLC26A2 SLC26A3 SLC27A3 SLC27A6 SLC2A3 SLC30A2 SLC35B2 SLC35C1 SLC35F2 SLC35F6 SLC37A2 SLC39A10 SLC39A7 SLC41A2 SLC45A2 SLC50A1 SLC52A2 SLC5A1 SLC7A11 SLCO2A1 SLFN13 SMC2 SMC4 SMIM3 SMIM31 SMOC1 SMOC2 SMTN SNAI2 SNCG SNRPA1 SNRPB SOD3 SORBS1 SOX9 SPAG5 SPARC SPC25 SPDEF SPOCK1 SPOCK2 SPPL2A SRA1 SREBF1 SRGN SRPRB ST3GAL1 ST6GALNAC1 STARD13 STARD4 STEAP4 STIL STIM1 STK17A STK17B STK39 STOM STOML1 STRN STXBP1 STYK1 SUCO SULT1C2 SURF4 SV2C TACC1 TACC3 TAF13 TBXAS1 TCF19 TCF7L2 TCIM TCN1 TCP11L1 TENT5C TESC TG THYN1 TIAM1 TIMELESS TIPE1 TJP2 TK1 TK2 TLNRD1 TLR4 TM2D2 TM4SF1 TM4SF18 TMEM121B TMEM214 TMEM62 TMEM63A TMEM87B TMPO TMPRSS11E TMPRSS2 TMSB4X TNFAIP3 TNFRSF11A TNFSF10 TOMM40 TOR3A TOX3 TPM3 TPST2 TPX2 TRAM2 TRIB2 TRIB3 TRIM2 TRIM63 TRIM68 TRIP13 TROAP TRPM8 TSPAN13 TSPAN14 TUBA1B TUBA1C TUBA3D TUBA3E TUBB4B TUBG1 TVP23B TYMS UAP1 UBALD2 UBE2C UBE2S UBE2T UFD1 UGT1A3 UGT1A5 UGT2B10 UGT2B11 UGT2B28 UGT2B4 UGT2B7 ULBP2 UQCRQ VANGL1 VEGFA VMP1 VPS26B VRK1 VSIG10L VWF WBP1L WDFY2 WDR76 WIPI1 WRAP53 WWC2 WWTR1 XRCC3 YBX3 YIPF1 YRDC ZBTB16 ZDHHC12 ZDHHC16 ZNF367 ZNF761 ZWILCH ZWINT

Column: mmc1.xlsx-Annotation_21-MyList; mmc1.xlsx-Annotation_21-Gene_Symbol
Genes (25): ALDOB ALPP AMBP APOA1 APOE C3 CD74 CFH COL3A1 COL6A3 CPS1 CYP2E1 DMBT1 FGA FGB FGG FN1 HSPG2 MMP14 MSN NPEPL1 PCK1 TF TMPRSS2 VIM

Column: mmc1.xlsx-Annotation_22-MyList; mmc1.xlsx-Annotation_22-Gene_Symbol
Genes (19): ANKRD30BL CCL2 CDK6 CENPV CHCHD10 CXCL10 CXCL8 FEZF2 IL2RG IL32 MESP1 NDUFAF8 NICOL1 RBMXL2 RPS10 TFF1 TMEM238 UBD ZFHX3

Column: mmc1.xlsx-Annotation_23-MyList; mmc1.xlsx-Annotation_23-Gene_Symbol
Genes (236): ACSL3 ACSS2 ADGRF5 ADRA2A AEN ALPP ANLN APOA1 ARHGAP11A ARHGEF39 ASF1B ASRGL1 AURKA AURKB BHLHE40 BIRC5 BLM BMPR1B BUB1 BUB1B C3 CCDC167 CCNA2 CCNB1 CCNB2 CCNF CD74 CDC20 CDC25B CDC25C CDC42EP3 CDC45 CDC6 CDCA2 CDCA3 CDCA4 CDCA5 CDCA8 CDK1 CDKN2C CDKN3 CDT1 CENPA CENPF CENPM CENPN CENPU CEP55 CHTF18 CIT CKAP2L CKS1B CKS2 CLSPN CMC2 CPS1 CXCL11 CYCS DAZAP1 DBF4 DBF4B DDX39A DEPDC1 DEPDC1B DEPDC7 DIAPH3 DLGAP5 DNAJB11 DNMT1 DNMT3B DONSON DTYMK DYNC2I2 E2F1 E2F2 E2F8 EBP ECT2 ELOVL6 EME1 ERG ESPL1 EZH2 FADS2 FAM43A FANCA FANCG FANCI FAS FEN1 FGG FOXM1 FZD8 GDF11 GDF15 GHRHR GINS1 GINS3 GMNN GPSM2 GTSE1 H2AX HASPIN HAUS8 HJURP HLA-DMB HMGB2 HMMR HSPG2 INCENP INSIG1 IQGAP3 KCNG3 KIF11 KIF15 KIF18B KIF20A KIF21B KIF23 KIF24 KIF2C KIF4A KIFC1 KNSTRN KPNA2 LAMA3 LDLRAD2 LIPG LMNB1 LMNB2 LRR1 MACROH2A1 MANF MCCC2 MCM10 MCM2 MCM3 MCM5 MDC1 MELK MKI67 MMD MMP14 MPV17L2 MSN MTFP1 MVD MVK MXD3 MYBL2 MYH13 NCAPD2 NCAPG NCAPH NDC80 NEIL3 NEK2 NEURL1B NUF2 NUSAP1 OIP5 OR51E1 ORC1 ORC6 PBK PCLAF PCNA PDLIM3 PGAP6 PGP PHF19 PIF1 PIMREG PKMYT1 PLA1A PLK1 PLK4 PLPP3 POC1A POLA2 POLD1 PRC1 PRR11 PSMC3IP PSRC1 PTTG1 RACGAP1 RAD54L RCC1 RECQL4 REEP4 RFX6 RRM2 RUMY2 SACK1D SCD SDF2L1 SGO1 SIPA1L1 SKA3 SLC25A5 SMC4 SMTN SPAG5 SPOCK2 SREBF1 STIL TACC3 TCOF1 TIMELESS TIPE1 TK1 TMEFF2 TMPO TMPRSS2 TONSL TOP2A TPX2 TROAP TUBA1B TUBB TUBB4B TUBG1 TYMS UBALD2 UBE2C UBE2S UBE2T UHRF1 VIM WDR62 XRCC3 YBX3 ZBTB7B ZWILCH ZWINT

Column: mmc1.xlsx-Annotation_24-MyList
Genes (99): ABCA1 ABCC3 ADH1B AGO4 AHNAK ALCAM ALX4 AMIGO2 ANGPTL2 ANKRD50 ANO7 ANXA3 APELA ATP8A1 B3GNT6 BACE2 BAMBI BCAS1 BHLHE41 CALD1 CAPRIN2 CD4 CHRM1 CLMN COL9A1 CPAMD8 CSRP2 CYBRD1 DENND3 DGKA DMKN DPY19L2 EGR1 ENPP5 FAXDC2 FMOD GCC2 GHR GJA3 GLIPR1 GNG2 GPER1 GRAMD1C GSN HOPX HS3ST3B1 ID4 IL6ST ING2 KCNH1 KCNK13 LASP1 LSAMP MACIR MATN2 MBNL2 MME MTURN MXI1 MYOF NAALAD2 NEB NEFH NEK1 NSG1 NSG2 NTM NWD1 PALM2AKAP2 PCMTD1 PGM2L1 PI15 PIK3IP1 PLAAT4 PLK2 PPARG PRKG2 PROS1 PTP4A3 RAB27B RBMXL2 RNASE4 SAMD11 SATB1 SCAI SELENBP1 SHISA2 SLC60A1 SLC7A14 SNX22 SORL1 SPTLC3 SYTL2 TGFA TSPAN12 TSPAN7 TSPAN8 VTN YPEL3

Column: mmc1.xlsx-Annotation_24-Gene_Symbol
Genes (100): ABCA1 ABCC3 ADH1B AGO4 AHNAK ALCAM ALX4 AMIGO2 ANGPTL2 ANKRD50 ANO7 ANXA3 APELA ATP8A1 B3GNT6 BACE2 BAMBI BCAS1 BHLHE41 CALD1 CAPRIN2 CCN3 CD4 CHRM1 CLMN COL9A1 CPAMD8 CSRP2 CYBRD1 DENND3 DGKA DMKN DPY19L2 EGR1 ENPP5 FAXDC2 FMOD GCC2 GHR GJA3 GLIPR1 GNG2 GPER1 GRAMD1C GSN HOPX HS3ST3B1 ID4 IL6ST ING2 KCNH1 KCNK13 LASP1 LSAMP MACIR MATN2 MBNL2 MME MTURN MXI1 MYOF NAALAD2 NEB NEFH NEK1 NSG1 NSG2 NTM NWD1 PALM2AKAP2 PCMTD1 PGM2L1 PI15 PIK3IP1 PLAAT4 PLK2 PPARG PRKG2 PROS1 PTP4A3 RAB27B RBMXL2 RNASE4 SAMD11 SATB1 SCAI SELENBP1 SHISA2 SLC60A1 SLC7A14 SNX22 SORL1 SPTLC3 SYTL2 TGFA TSPAN12 TSPAN7 TSPAN8 VTN YPEL3
